Source: Rummagene, which extracts columns of genes from supplementary tables. Genes are given as human symbols even where the study used another organism, and not in the table's order.

Genes (6): ITGA5 RHOBTB1 SATB2 RDX PRRT2 WASF3
Column: DataSheet_1.docx-1-Gene_name
Caption: University. The purity of Piperine is 99% detected by high pressure liquid chromatography ( **Supplementary Figure 1**)  Click here for additional data file

Paper: PMC9606244
